Paper: PMC11937850
Source: Rummagene, which extracts columns of genes from supplementary tables. Genes are given as human symbols even where the study used another organism, and not in the table's order.

Column: JCMM-29-e70489.nxml-TABLE_1-Upstream_regulator
Genes (7): ALKBH1, CHD1, CKAP2L, DAP3, E2F4, NSUN3, TNF
